Paper: PMC12046316
Source: Rummagene, which extracts columns of genes from supplementary tables. Genes are given as human symbols even where the study used another organism, and not in the table's order.

Column: mct-24-0515_supplementary_table_s5_suppst5.xlsx-5_UWB1_TNG348-Supplementary_Table_S5_TNG348_vs_DMSO_CRISPR_screening_data_in_the_UWB1_289_cell_line
Genes (1164): ABCC1, ABCG2, ABL1, ABRAXAS1, ACD, ACTB, ACTG1, ACTL6A, ACTR1A, ACTR5, ACTR8, ADAMTS20, ADH5, ADPGK, ADSL, ADSS2, AGER, AGK, AHCYL1, AHR, AHSA1, AIP, ALDH1A1, ALKBH1, ALKBH2, ALKBH3, AMBRA1, AMN1, AMOTL2, ANAPC13, ANAPC15, ANAPC2, ANKRD17, ANKRD28, ANKRD44, ANKRD49, ANKRD52, AP2B1, AP2M1, AP2S1, APEX1, APEX2, APLF, APRT, APTX, AR, ARFRP1, ARHGAP29, ARID1A, ARID1B, ARID2, ARID4B, ARIH1, ARIH2, ARL1, ARMC5, ARNT, ARPC4, ASF1A, ASF1B, ASH2L, ASIC3, ATAD5, ATF2, ATG101, ATG13, ATG9A, ATM, ATMIN, ATP13A1, ATP1A1, ATP23, ATP6AP1, ATP6AP2, ATP6V0C, ATP6V1D, ATP8B1, ATR, ATRIP, ATRX, ATXN3, ATXN7L3, AUNIP, AXIN1, B3GALT5, B3GALT6, B3GAT3, B4GALT7, BABAM1, BABAM2, BAP1, BARD1, BAZ1A, BAZ1B, BBC3, BBX, BCAP31, BCAS2, BCL2L1, BCL3, BEND3, BLM, BMPR1A, BMPR2, BMX, BOD1L1, BRAP, BRCA1, BRCA2, BRCC3, BRD1, BRD2, BRD4, BRD7, BRD9, BRIP1, BRK1, BRMS1, BTAF1, BTG2, C1GALT1, C5orf22, CAB39, CABIN1, CALM3, CAMK1, CAND1, CAP1, CAPZA1, CAPZB, CARNMT1, CAST, CBFB, CBY1, CCAR1, CCDC15, CCDC170, CCDC6, CCM2, CCNA1, CCNA2, CCNB1, CCNB2, CCNB3, CCNC, CCND1, CCND2, CCND3, CCNE1, CCNF, CCNH, CCNO, CCS, CDC25A, CDC25B, CDC37, CDC50A, CDC5L, CDC6, CDCA2, CDCA5, CDH3, CDIN1, CDK10, CDK12, CDK2, CDK4, CDK7, CDKN1A, CDKN2A, CDKN2D, CDYL, CEBPB, CELF1, CEMIP2, CENPC, CENPO, CERS2, CETN2, CFAP20, CFL1, CHAF1A, CHD7, CHEK1, CHEK2, CHERP, CHRAC1, CHTF18, CHTF8, CIB1, CIMIP2C, CIP2A, CIRBP, CKAP2, CKS2, CLASP2, CLASRP, CLCN3, CLDN9, CLK2, CLK3, CLN8, CLSPN, CLUH, CNBP, CNOT1, CNOT10, CNOT2, CNOT4, CNOT7, COG5, COPS2, COPS3, COPS4, COPS5, COPS6, COPS7A, COPS7B, COPS8, CORO1C, CPEB4, CPSF4, CPZ, CRAMP1, CREB1, CRY1, CRY2, CRYBA2, CRYBA4, CRYBB3, CSNK1A1, CSNK1D, CSNK1E, CSNK2A2, CTC1, CTDSPL2, CTNNBL1, CTSH, CUL1, CUL3, CUL4A, CUL5, CWC27, CXXC1, CYB5R4, CYFIP1, CYP3A43, CYREN, CYRIB, DAPK3, DAXX, DAZAP1, DBF4, DCLRE1A, DCLRE1B, DCLRE1C, DCP2, DCPS, DDB1, DDB2, DDI2, DDRGK1, DDX11, DDX42, DDX5, DENR, DGAT2L6, DHX35, DHX36, DHX9, DIS3, DKC1, DLGAP5, DMAP1, DMC1, DNA2, DNAJA2, DNAJC8, DNM2, DNMT1, DNTT, DNTTIP1, DOHH, DOLPP1, DOT1L, DPH1, DPY19L2, DPY30, DRAP1, DSCC1, DTD1, DTYMK, DUT, DYNC1LI2, DYRK1A, E2F3, E2F7, EAPP, ECHS1, EDC3, EID3, EIF3K, EIF4E2, EIPR1, ELAVL1, ELL, ELMO2, ELOA, ELOB, ELOC, ELOF1, EME1, EME2, EMSY, ENC1, ENO1, ENY2, EP300, EPB41L2, EPC1, ERCC1, ERCC2, ERCC3, ERCC4, ERCC5, ERCC6, ERCC6L2, ERCC8, EREG, ESCO1, ESCO2, ESD, ESR1, ETS1, EXO1, EXT1, EXT2, EXTL3, EYA1, EYA3, F2R, F8, FAAP100, FAAP20, FAAP24, FAM135B, FAM180A, FAN1, FANCA, FANCB, FANCC, FANCD2, FANCE, FANCF, FANCG, FANCI, FANCL, FANCM, FBH1, FBXL2, FBXO11, FBXO32, FBXO42, FBXO44, FBXW10B, FBXW11, FBXW7, FCHO2, FEN1, FIGNL1, FIRRM, FITM2, FKBP8, FKBPL, FLCN, FLT4, FMC1-LUC7L2, FNDC3B, FOXM1, FOXN3, FOXP1, FRYL, FUT1, FXR1, FZR1, GABPB1, GADD45A, GADD45G, GALM, GAR1, GATA6, GATAD1, GATAD2A, GCA, GDPD2, GEN1, GET1, GET3, GET4, GID8, GIGYF2, GLMN, GLMP, GLRX3, GMFB, GNA12, GNA13, GNAS, GORASP1, GOT1, GPI, GPRC5D, GPS1, GRB2, GTF2F1, GTF2H1, GTF2H2, GTF2H3, GTF2H4, GTF2H5, GTPBP10, GZF1, H1-2, H1-5, H2AX, H2AZ1, HAPSTR1, HASPIN, HAUS3, HAUS5, HDAC7, HDGFL2, HELQ, HEMK2, HERC4, HES1, HFM1, HIKESHI, HINFP, HIRA, HLTF, HMBS, HMCES, HMCN1, HMGB1, HMGB2, HMGCR, HMGCS1, HNRNPA1, HNRNPLL, HNRNPU, HOXB7, HRAS, HROB, HSD17B12, HSP90AB1, HSPA4, HSPA8, HTATSF1, HTR3D, HUS1, HUS1B, HUWE1, ICE2, IER2, IFI30, IGHMBP2, IKBKB, INO80, INO80B, INO80C, INO80D, INO80E, INTS10, INTS14, INTS15, INTS5, IP6K3, IREB2, IRF2, IRF2BPL, IRX6, ISG20L2, ITGB1, ITGB1BP1, JAK3, JMJD6, KANSL2, KANSL3, KAT2A, KAT5, KCNK3, KCTD10, KCTD11, KCTD8, KDM1A, KDM5A, KDM8, KEAP1, KHDC4, KIF18A, KIF4A, KIR3DL1, KIRREL1, KLHL4, KPNA2, KRIT1, KRT74, KRTAP10-3, LAMTOR2, LAMTOR3, LATS2, LCMT1, LCT, LDLR, LEO1, LGI3, LIG1, LIG3, LIG4, LIN37, LIPT1, LMNA, LMNB1, LONRF2, LRRC28, LRRC71, LRRK2, LRWD1, MAD2L2, MAEA, MAGEA1, MAP2K7, MAP4K4, MAP7D1, MAPK1, MAPK14, MARK2, MATR3, MAU2, MBD4, MBTPS1, MBTPS2, MCM6, MCM8, MCM9, MCPH1, MCRS1, MCTS1, MDC1, MDM2, MDM4, MECR, MED1, MED12, MED16, MED19, MEMO1, MEN1, METAP2, MFSD2B, MGMT, MIB1, MIDEAS, MLH1, MLH3, MMGT1, MMS19, MMS22L, MNAT1, MND1, MNS1, MOCS3, MPG, MPHOSPH8, MPLKIP, MRE11, MRTO4, MSH2, MSH3, MSH4, MSH5, MSH6, MSL1, MTA2, MTMR12, MTOR, MUS81, MUTYH, MVD, MVP, MYBBP1A, MYBL1, MYH2, MYL5, NAA25, NAA30, NAA35, NAA50, NABP1, NABP2, NACC2, NAE1, NAP1L4, NAPG, NASP, NBN, NCAPD2, NCAPD3, NCAPG, NCAPG2, NCAPH, NCAPH2, NCOA4, NDST1, NEIL1, NEIL2, NEIL3, NEK2, NF2, NFATC2IP, NFKBIA, NFRKB, NGLY1, NHEJ1, NHP2, NKX2-2, NMUR2, NONO, NOP10, NPC1, NPEPPS, NPHP1, NPLOC4, NPM1, NSD1, NSMCE1, NSMCE2, NSMCE3, NSMCE4A, NSMF, NSUN5, NTHL1, NUB1, NUDT1, NUDT6, NUP188, NXT1, OGG1, OLA1, OR2T4, ORC2, ORC6, OTUB1, OTUD5, OXSM, PABIR1, PAGR1, PALB2, PAN2, PARG, PARP1, PARP2, PARP3, PARP4, PARPBP, PATL1, PAWR, PAXIP1, PBRM1, PCBP1, PCGF1, PCNA, PDCD10, PDS5A, PDS5B, PER1, PER2, PER3, PFN1, PGD, PHF10, PHF12, PHIP, PIAS1, PIAS2, PIAS3, PIAS4, PIF1, PIGF, PIGW, PIH1D1, PINX1, PIP5K1A, PITPNM1, PKMYT1, PLRG1, PMP2, PMS1, PMS2, PMVK, PNKP, POLA1, POLA2, POLB, POLD1, POLD2, POLD3, POLD4, POLE, POLE2, POLE3, POLE4, POLG, POLG2, POLH, POLI, POLK, POLL, POLM, POLN, POLQ, POLR2A, POLR2B, POLR2C, POLR2D, POLR2E, POLR2F, POLR2G, POLR2H, POLR2I, POLR2J, POLR2K, POLR2L, POT1, PPIE, PPIL1, PPIL2, PPM1F, PPM1G, PPP1CA, PPP1CC, PPP1R3A, PPP1R3B, PPP1R8, PPP2CA, PPP2R2A, PPP4C, PPP4R1, PPP4R2, PPP4R3B, PPP4R4, PPP6C, PPP6R1, PPP6R2, PPP6R3, PRDX1, PRH2, PRIM1, PRKCG, PRKDC, PRMT6, PRPF19, PRPF39, PRTN3, PSMB6, PSMC3IP, PSME3, PSTK, PTBP1, PTEN, PTGR1, PTPA, PTPN12, PTPN14, PUF60, PUM1, RAB18, RAD1, RAD17, RAD18, RAD21, RAD23A, RAD23B, RAD50, RAD51, RAD51AP1, RAD51B, RAD51C, RAD51D, RAD52, RAD54B, RAD54L, RAD54L2, RAD9A, RAD9B, RALGAPB, RAMP1, RANBP3, RASSF7, RAVER1, RB1, RB1CC1, RBBP8, RBM10, RBM38, RBX1, RCL1, RD3L, RDM1, RECQL, RECQL4, RECQL5, REV1, REV3L, REXO2, RFC1, RFC2, RFC3, RFC4, RFC5, RFWD3, RHOA, RIC1, RIC8A, RIF1, RLIM, RMI1, RMI2, RNASEH2A, RNASEH2B, RNASEH2C, RNF111, RNF113A, RNF138, RNF146, RNF168, RNF214, RNF25, RNF4, RNF8, ROCK2, RPA1, RPA2, RPA3, RPA4, RPAIN, RPL28, RPL36, RPRD1B, RPRD2, RPS23, RPS27L, RRAGC, RRM1, RRM2, RRM2B, RRP12, RTEL1, RTN4RL1, RUVBL1, RUVBL2, RWDD4, S1PR1, SACS, SAMD1, SAMD4B, SART1, SCAI, SCAP, SCN11A, SCNM1, SDC4, SDCBP, SECISBP2, SECISBP2L, SELENOI, SENP1, SEPHS1, SERF2, SERINC4, SETD2, SETMAR, SETX, SFR1, SFRP5, SGF29, SGO1, SGO2, SHLD1, SHLD2, SHLD3, SHPRH, SIRT1, SIRT6, SIVA1, SKA1, SKA2, SLBP, SLC10A7, SLC12A9, SLC18B1, SLC25A28, SLC25A37, SLC29A3, SLC35B2, SLC39A10, SLC39A9, SLC6A5, SLC7A6OS, SLFN11, SLX1A, SLX1B, SLX4, SMAD4, SMARCA2, SMARCA4, SMARCA5, SMARCAD1, SMARCAL1, SMARCB1, SMARCC1, SMARCC2, SMARCD1, SMARCE1, SMC1A, SMC1B, SMC2, SMC3, SMC4, SMC5, SMC6, SMG6, SMG7, SMG9, SMNDC1, SMUG1, SNAI2, SNAP29, SNRNP40, SNRPA, SNRPB2, SOD1, SOD2, SP3, SPAG9, SPATA31F1, SPNS2, SPO11, SPOP, SPTLC1, SPTLC2, SRCAP, SRR, SRSF11, SRSF6, SSB, STAG1, STAG2, STARD7, STEEP1, STIP1, STK11IP, STN1, STOML2, SULT1E1, SUMO1, SUMO2, SUMO3, SUMO4, SUPT20H, SUZ12, SWI5, SYCE1, SYNE1, TADA1, TADA2B, TADA3, TAF11, TAF13, TAF3, TAF8, TAOK1, TAOK2, TASOR2, TAX1BP1, TBC1D20, TCEA1, TDG, TDP1, TDP2, TEAD3, TELO2, TEN1, TENT4A, TEP1, TERF1, TERF2, TERF2IP, TERT, TFDP1, TFPT, TGFBR2, TGIF2, THAP7, THOC1, THOC6, THRAP3, THUMPD2, TIAL1, TIGD3, TIMELESS, TINF2, TIPIN, TIPRL, TLK2, TM2D2, TMED10, TMED2, TMEM165, TMEM208, TMEM221, TMOD3, TMPRSS13, TMPRSS9, TMX1, TMX2, TNKS, TNP1, TONSL, TOP1, TOP2A, TOP2B, TOP3A, TOP3B, TOPBP1, TP53, TP53BP1, TP73, TPI1, TRA2B, TRAF2, TRAF3, TRAIP, TREX1, TREX2, TRIM28, TRIM33, TRIM35, TRIM37, TRIP12, TRIP13, TRNAU1AP, TSC1, TSC2, TTI1, TTI2, TXNDC17, TYMS, UBA1, UBA2, UBA3, UBA5, UBB, UBC, UBD, UBE2A, UBE2B, UBE2C, UBE2F, UBE2G1, UBE2H, UBE2I, UBE2K, UBE2L3, UBE2M, UBE2N, UBE2NL, UBE2R2, UBE2S, UBE2T, UBE2V1, UBE2V2, UBE3A, UBOX5, UBR4, UBR5, UFC1, UFL1, UFM1, UFSP2, UIMC1, ULK2, UNG, UPF1, USP1, USP14, USP19, USP37, USP7, USP9X, UTP4, UVRAG, UVSSA, VARS2, VCP, VCPIP1, VPS16, VPS33A, VPS37A, VPS39, VPS41, VTA1, WARS2, WDHD1, WDR20, WDR26, WDR48, WDR55, WDR7, WDR83, WEE1, WHR1, WIPI2, WNK1, WRAP53, WRN, XAB2, XPA, XPC, XPO5, XPR1, XRCC1, XRCC2, XRCC3, XRCC4, XRCC5, XRCC6, XRN1, YBX1, YIPF5, YJU2B, YPEL5, YRDC, YWHAE, ZBTB17, ZC2HC1C, ZC3H7A, ZCCHC14, ZDHHC9, ZFAT, ZFX, ZFYVE19, ZNF385D, ZNF428, ZNF451, ZNF823, ZNF827, ZNHIT1, ZNHIT3, ZPBP2, ZRANB3, ZSWIM7, ZWINT

Column: mct-24-0515_supplementary_table_s6_suppst6.xlsx-6_MDAMB436_TNG348-Supplementary_Table_S6_TNG348_vs_DMSO_CRISPR_screening_data_in_the_MDA-MB-436_cell_line; mct-24-0515_supplementary_table_s8_suppst8.xlsx-8_MDAMB436_olaparib-Supplementary_Table_S8_Olaparib_vs_DMSO_CRISPR_screening_data_in_the_MDA-MB-436_cell_line
Genes (1165): ABCC1, ABCG2, ABL1, ABRAXAS1, ACD, ACTB, ACTG1, ACTL6A, ACTR1A, ACTR5, ACTR8, ADAMTS20, ADH5, ADPGK, ADSL, ADSS2, AGER, AGK, AHCYL1, AHR, AHSA1, AIP, ALDH1A1, ALKBH1, ALKBH2, ALKBH3, AMBRA1, AMN1, AMOTL2, ANAPC13, ANAPC15, ANAPC2, ANKRD17, ANKRD28, ANKRD44, ANKRD49, ANKRD52, AP2B1, AP2M1, AP2S1, APEX1, APEX2, APLF, APRT, APTX, AR, ARFRP1, ARHGAP29, ARID1A, ARID1B, ARID2, ARID4B, ARIH1, ARIH2, ARL1, ARMC5, ARNT, ARPC4, ASF1A, ASF1B, ASH2L, ASIC3, ATAD5, ATF2, ATG101, ATG13, ATG9A, ATM, ATMIN, ATP13A1, ATP1A1, ATP23, ATP6AP1, ATP6AP2, ATP6V0C, ATP6V1D, ATP8B1, ATR, ATRIP, ATRX, ATXN3, ATXN7L3, AUNIP, AXIN1, B3GALT5, B3GALT6, B3GAT3, B4GALT7, BABAM1, BABAM2, BAP1, BARD1, BAZ1A, BAZ1B, BBC3, BBX, BCAP31, BCAS2, BCL2L1, BCL3, BEND3, BLM, BMPR1A, BMPR2, BMX, BOD1L1, BRAP, BRCA1, BRCA2, BRCC3, BRD1, BRD2, BRD4, BRD7, BRD9, BRIP1, BRK1, BRMS1, BTAF1, BTG2, C1GALT1, C5orf22, CAB39, CABIN1, CALM3, CAMK1, CAND1, CAP1, CAPZA1, CAPZB, CARNMT1, CAST, CBFB, CBY1, CCAR1, CCDC15, CCDC170, CCDC6, CCM2, CCNA1, CCNA2, CCNB1, CCNB2, CCNB3, CCNC, CCND1, CCND2, CCND3, CCNE1, CCNF, CCNH, CCNO, CCS, CDC25A, CDC25B, CDC37, CDC50A, CDC5L, CDC6, CDCA2, CDCA5, CDH3, CDIN1, CDK10, CDK12, CDK2, CDK4, CDK7, CDKN1A, CDKN2A, CDKN2D, CDYL, CEBPB, CELF1, CEMIP2, CENPC, CENPO, CERS2, CETN2, CFAP20, CFL1, CHAF1A, CHD7, CHEK1, CHEK2, CHERP, CHRAC1, CHTF18, CHTF8, CIB1, CIMIP2C, CIP2A, CIRBP, CKAP2, CKS2, CLASP2, CLASRP, CLCN3, CLDN9, CLK2, CLK3, CLN8, CLSPN, CLUH, CNBP, CNOT1, CNOT10, CNOT2, CNOT4, CNOT7, COG5, COPS2, COPS3, COPS4, COPS5, COPS6, COPS7A, COPS7B, COPS8, CORO1C, CPEB4, CPSF4, CPZ, CRAMP1, CREB1, CRY1, CRY2, CRYBA2, CRYBA4, CRYBB3, CSNK1A1, CSNK1D, CSNK1E, CSNK2A2, CTC1, CTDSPL2, CTNNBL1, CTSH, CUL1, CUL3, CUL4A, CUL5, CWC27, CXXC1, CYB5R4, CYFIP1, CYP3A43, CYREN, CYRIB, DAPK3, DAXX, DAZAP1, DBF4, DCLRE1A, DCLRE1B, DCLRE1C, DCP2, DCPS, DDB1, DDB2, DDI2, DDRGK1, DDX11, DDX42, DDX5, DENR, DGAT2L6, DHX35, DHX36, DHX9, DIS3, DKC1, DLGAP5, DMAP1, DMC1, DNA2, DNAJA2, DNAJC8, DNM2, DNMT1, DNTT, DNTTIP1, DOHH, DOLPP1, DOT1L, DPH1, DPY19L2, DPY30, DRAP1, DSCC1, DTD1, DTYMK, DUT, DYNC1LI2, DYRK1A, E2F3, E2F7, EAPP, ECHS1, EDC3, EID3, EIF3K, EIF4E2, EIPR1, ELAVL1, ELL, ELMO2, ELOA, ELOB, ELOC, ELOF1, EME1, EME2, EMSY, ENC1, ENO1, ENY2, EP300, EPB41L2, EPC1, ERCC1, ERCC2, ERCC3, ERCC4, ERCC5, ERCC6, ERCC6L2, ERCC8, EREG, ESCO1, ESCO2, ESD, ESR1, ETS1, EXO1, EXT1, EXT2, EXTL3, EYA1, EYA3, F2R, F8, FAAP100, FAAP20, FAAP24, FAM135B, FAM180A, FAN1, FANCA, FANCB, FANCC, FANCD2, FANCE, FANCF, FANCG, FANCI, FANCL, FANCM, FBH1, FBXL2, FBXO11, FBXO32, FBXO42, FBXO44, FBXW10B, FBXW11, FBXW7, FCHO2, FEN1, FIGNL1, FIRRM, FITM2, FKBP8, FKBPL, FLCN, FLT4, FMC1-LUC7L2, FNDC3B, FOXM1, FOXN3, FOXP1, FRYL, FUT1, FXR1, FZR1, GABPB1, GADD45A, GADD45G, GALM, GAR1, GATA6, GATAD1, GATAD2A, GCA, GDPD2, GEN1, GET1, GET3, GET4, GID8, GIGYF2, GLMN, GLMP, GLRX3, GMFB, GNA12, GNA13, GNAS, GORASP1, GOT1, GPI, GPRC5D, GPS1, GRB2, GTF2F1, GTF2H1, GTF2H2, GTF2H3, GTF2H4, GTF2H5, GTPBP10, GZF1, H1-2, H1-5, H2AX, H2AZ1, HAPSTR1, HASPIN, HAUS3, HAUS5, HDAC7, HDGFL2, HELQ, HEMK2, HERC4, HES1, HFM1, HIKESHI, HINFP, HIRA, HLTF, HMBS, HMCES, HMCN1, HMGB1, HMGB2, HMGCR, HMGCS1, HNRNPA1, HNRNPLL, HNRNPU, HOXB7, HRAS, HROB, HSD17B12, HSP90AB1, HSPA4, HSPA8, HTATSF1, HTR3D, HUS1, HUS1B, HUWE1, ICE2, IER2, IFI30, IGHMBP2, IKBKB, INO80, INO80B, INO80C, INO80D, INO80E, INTS10, INTS14, INTS15, INTS5, IP6K3, IREB2, IRF2, IRF2BPL, IRX6, ISG20L2, ITGB1, ITGB1BP1, JAK3, JMJD6, KANSL2, KANSL3, KAT2A, KAT5, KCNK3, KCTD10, KCTD11, KCTD8, KDM1A, KDM5A, KDM8, KEAP1, KHDC4, KIF18A, KIF4A, KIR3DL1, KIRREL1, KLHL4, KPNA2, KRIT1, KRT74, KRTAP10-3, LAMTOR2, LAMTOR3, LATS2, LCMT1, LCT, LDLR, LEO1, LGI3, LIG1, LIG3, LIG4, LIN37, LIPT1, LMNA, LMNB1, LONRF2, LRRC28, LRRC71, LRRK2, LRWD1, MAD2L2, MAEA, MAGEA1, MAP2K7, MAP4K4, MAP7D1, MAPK1, MAPK14, MARK2, MATR3, MAU2, MBD4, MBTPS1, MBTPS2, MCM6, MCM8, MCM9, MCPH1, MCRS1, MCTS1, MDC1, MDM2, MDM4, MECR, MED1, MED12, MED16, MED19, MEMO1, MEN1, METAP2, MFSD2B, MGMT, MIB1, MIDEAS, MLH1, MLH3, MMGT1, MMS19, MMS22L, MNAT1, MND1, MNS1, MOCS3, MPG, MPHOSPH8, MPLKIP, MRE11, MRTO4, MSH2, MSH3, MSH4, MSH5, MSH6, MSL1, MTA2, MTMR12, MTOR, MUS81, MUTYH, MVD, MVP, MYBBP1A, MYBL1, MYH2, MYL5, NAA25, NAA30, NAA35, NAA50, NABP1, NABP2, NACC2, NAE1, NAP1L4, NAPG, NASP, NBN, NCAPD2, NCAPD3, NCAPG, NCAPG2, NCAPH, NCAPH2, NCOA4, NDST1, NEIL1, NEIL2, NEIL3, NEK2, NF2, NFATC2IP, NFKBIA, NFRKB, NGLY1, NHEJ1, NHP2, NKX2-2, NMUR2, NONO, NOP10, NPC1, NPEPPS, NPHP1, NPLOC4, NPM1, NSD1, NSMCE1, NSMCE2, NSMCE3, NSMCE4A, NSMF, NSUN5, NTHL1, NUB1, NUDT1, NUDT6, NUP188, NXT1, OGG1, OLA1, OR2T4, ORC2, ORC6, OTUB1, OTUD5, OXSM, PABIR1, PAGR1, PALB2, PAN2, PARG, PARP1, PARP2, PARP3, PARP4, PARPBP, PATL1, PAWR, PAXIP1, PBRM1, PCBP1, PCGF1, PCNA, PDCD10, PDS5A, PDS5B, PER1, PER2, PER3, PFN1, PGD, PHF10, PHF12, PHIP, PIAS1, PIAS2, PIAS3, PIAS4, PIF1, PIGF, PIGW, PIH1D1, PINX1, PIP5K1A, PITPNM1, PKMYT1, PLRG1, PMP2, PMS1, PMS2, PMVK, PNKP, POLA1, POLA2, POLB, POLD1, POLD2, POLD3, POLD4, POLE, POLE2, POLE3, POLE4, POLG, POLG2, POLH, POLI, POLK, POLL, POLM, POLN, POLQ, POLR2A, POLR2B, POLR2C, POLR2D, POLR2E, POLR2F, POLR2G, POLR2H, POLR2I, POLR2J, POLR2K, POLR2L, POT1, PPIE, PPIL1, PPIL2, PPM1F, PPM1G, PPP1CA, PPP1CC, PPP1R3A, PPP1R3B, PPP1R8, PPP2CA, PPP2R2A, PPP4C, PPP4R1, PPP4R2, PPP4R3B, PPP4R4, PPP6C, PPP6R1, PPP6R2, PPP6R3, PRDX1, PRH2, PRIM1, PRKCG, PRKDC, PRMT6, PRPF19, PRPF39, PRTN3, PSMB6, PSMC3IP, PSME3, PSTK, PTBP1, PTEN, PTGR1, PTPA, PTPN12, PTPN14, PUF60, PUM1, RAB18, RAD1, RAD17, RAD18, RAD21, RAD23A, RAD23B, RAD50, RAD51, RAD51AP1, RAD51B, RAD51C, RAD51D, RAD52, RAD54B, RAD54L, RAD54L2, RAD9A, RAD9B, RALGAPB, RAMP1, RANBP3, RASSF7, RAVER1, RB1, RB1CC1, RBBP8, RBM10, RBM38, RBX1, RCL1, RD3L, RDM1, RECQL, RECQL4, RECQL5, REV1, REV3L, REXO2, RFC1, RFC2, RFC3, RFC4, RFC5, RFWD3, RHOA, RIC1, RIC8A, RIF1, RLIM, RMI1, RMI2, RNASEH2A, RNASEH2B, RNASEH2C, RNF111, RNF113A, RNF138, RNF146, RNF168, RNF214, RNF25, RNF4, RNF8, ROCK2, RPA1, RPA2, RPA3, RPA4, RPAIN, RPL28, RPL36, RPRD1B, RPRD2, RPS23, RPS27L, RRAGC, RRM1, RRM2, RRM2B, RRP12, RTEL1, RTN4RL1, RUVBL1, RUVBL2, RWDD4, S1PR1, SACS, SAMD1, SAMD4B, SART1, SCAI, SCAP, SCN11A, SCNM1, SDC4, SDCBP, SECISBP2, SECISBP2L, SELENOI, SENP1, SEPHS1, SERF2, SERINC4, SETD2, SETMAR, SETX, SFR1, SFRP5, SGF29, SGO1, SGO2, SHLD1, SHLD2, SHLD3, SHPRH, SIRT1, SIRT6, SIVA1, SKA1, SKA2, SLBP, SLC10A7, SLC12A9, SLC18B1, SLC25A28, SLC25A37, SLC29A3, SLC35B2, SLC39A10, SLC39A9, SLC6A5, SLC7A6OS, SLFN11, SLX1A, SLX1B, SLX4, SMAD4, SMARCA2, SMARCA4, SMARCA5, SMARCAD1, SMARCAL1, SMARCB1, SMARCC1, SMARCC2, SMARCD1, SMARCE1, SMC1A, SMC1B, SMC2, SMC3, SMC4, SMC5, SMC6, SMG6, SMG7, SMG9, SMNDC1, SMUG1, SNAI2, SNAP29, SNRNP40, SNRPA, SNRPB2, SOD1, SOD2, SP3, SPAG9, SPATA31F1, SPNS2, SPO11, SPOP, SPTLC1, SPTLC2, SRCAP, SRR, SRSF11, SRSF6, SSB, STAG1, STAG2, STARD7, STEEP1, STIP1, STK11IP, STN1, STOML2, SULT1E1, SUMO1, SUMO2, SUMO3, SUMO4, SUPT20H, SUZ12, SWI5, SYCE1, SYNE1, TADA1, TADA2B, TADA3, TAF11, TAF13, TAF3, TAF8, TAOK1, TAOK2, TASOR2, TAX1BP1, TBC1D20, TCEA1, TDG, TDP1, TDP2, TEAD3, TELO2, TEN1, TENT4A, TEP1, TERF1, TERF2, TERF2IP, TERT, TFDP1, TFPT, TGFBR2, TGIF2, THAP7, THOC1, THOC6, THRAP3, THUMPD2, TIAL1, TIGD3, TIMELESS, TINF2, TIPIN, TIPRL, TLK2, TM2D2, TMED10, TMED2, TMEM165, TMEM208, TMEM221, TMOD3, TMPRSS13, TMPRSS9, TMX1, TMX2, TNKS, TNP1, TONSL, TOP1, TOP2A, TOP2B, TOP3A, TOP3B, TOPBP1, TP53, TP53BP1, TP73, TPI1, TRA2B, TRAF2, TRAF3, TRAIP, TREX1, TREX2, TRIM28, TRIM33, TRIM35, TRIM37, TRIP12, TRIP13, TRNAU1AP, TSC1, TSC2, TTI1, TTI2, TXNDC17, TYMS, UBA1, UBA2, UBA3, UBA5, UBB, UBC, UBD, UBE2A, UBE2B, UBE2C, UBE2F, UBE2G1, UBE2H, UBE2I, UBE2K, UBE2L3, UBE2M, UBE2N, UBE2NL, UBE2R2, UBE2S, UBE2T, UBE2V1, UBE2V2, UBE3A, UBOX5, UBR4, UBR5, UFC1, UFL1, UFM1, UFSP2, UIMC1, ULK2, UNG, UPF1, USP1, USP14, USP19, USP37, USP7, USP9X, UTP4, UVRAG, UVSSA, VARS2, VCP, VCPIP1, VPS16, VPS33A, VPS37A, VPS39, VPS41, VTA1, WARS2, WDHD1, WDR20, WDR26, WDR48, WDR55, WDR7, WDR83, WEE1, WHR1, WIPI2, WNK1, WRAP53, WRN, XAB2, XPA, XPC, XPO5, XPR1, XRCC1, XRCC2, XRCC3, XRCC4, XRCC5, XRCC6, XRN1, YBX1, YIPF5, YJU2B, YPEL5, YRDC, YWHAE, ZBTB17, ZC2HC1C, ZC3H7A, ZCCHC14, ZDHHC9, ZFAT, ZFX, ZFYVE19, ZNF207, ZNF385D, ZNF428, ZNF451, ZNF823, ZNF827, ZNHIT1, ZNHIT3, ZPBP2, ZRANB3, ZSWIM7, ZWINT

Column: mct-24-0515_supplementary_table_s7_suppst7.xlsx-7_UWB1_olaparib-Supplementary_Table_S7_Olaparib_vs_DMSO_CRISPR_screening_data_in_the_UWB1_289_cell_line
Genes (1162): ABCC1, ABCG2, ABL1, ABRAXAS1, ACD, ACTB, ACTG1, ACTL6A, ACTR1A, ACTR5, ACTR8, ADAMTS20, ADH5, ADPGK, ADSL, ADSS2, AGER, AGK, AHCYL1, AHR, AHSA1, AIP, ALDH1A1, ALKBH1, ALKBH2, ALKBH3, AMBRA1, AMN1, AMOTL2, ANAPC13, ANAPC15, ANAPC2, ANKRD17, ANKRD28, ANKRD44, ANKRD49, ANKRD52, AP2B1, AP2M1, AP2S1, APEX1, APEX2, APLF, APRT, APTX, AR, ARFRP1, ARHGAP29, ARID1A, ARID1B, ARID2, ARID4B, ARIH1, ARIH2, ARL1, ARMC5, ARNT, ARPC4, ASF1A, ASF1B, ASH2L, ASIC3, ATAD5, ATF2, ATG101, ATG13, ATG9A, ATM, ATMIN, ATP13A1, ATP1A1, ATP23, ATP6AP1, ATP6AP2, ATP6V0C, ATP6V1D, ATP8B1, ATR, ATRIP, ATRX, ATXN3, ATXN7L3, AUNIP, AXIN1, B3GALT5, B3GALT6, B3GAT3, B4GALT7, BABAM1, BABAM2, BAP1, BARD1, BAZ1A, BAZ1B, BBC3, BBX, BCAP31, BCAS2, BCL2L1, BCL3, BEND3, BLM, BMPR1A, BMPR2, BMX, BOD1L1, BRAP, BRCA1, BRCA2, BRCC3, BRD1, BRD2, BRD4, BRD7, BRD9, BRIP1, BRK1, BRMS1, BTAF1, BTG2, C1GALT1, C5orf22, CAB39, CABIN1, CALM3, CAMK1, CAND1, CAP1, CAPZA1, CAPZB, CARNMT1, CAST, CBFB, CBY1, CCAR1, CCDC15, CCDC170, CCDC6, CCM2, CCNA1, CCNA2, CCNB1, CCNB2, CCNB3, CCNC, CCND1, CCND2, CCND3, CCNE1, CCNF, CCNH, CCNO, CCS, CDC25A, CDC25B, CDC37, CDC50A, CDC5L, CDC6, CDCA2, CDCA5, CDH3, CDIN1, CDK10, CDK12, CDK2, CDK4, CDK7, CDKN1A, CDKN2A, CDKN2D, CDYL, CEBPB, CELF1, CEMIP2, CENPC, CENPO, CERS2, CETN2, CFAP20, CFL1, CHAF1A, CHD7, CHEK1, CHEK2, CHERP, CHRAC1, CHTF18, CHTF8, CIB1, CIMIP2C, CIP2A, CIRBP, CKAP2, CKS2, CLASP2, CLASRP, CLCN3, CLDN9, CLK2, CLK3, CLN8, CLSPN, CLUH, CNBP, CNOT1, CNOT10, CNOT2, CNOT4, CNOT7, COG5, COPS2, COPS3, COPS4, COPS5, COPS6, COPS7A, COPS7B, COPS8, CORO1C, CPEB4, CPSF4, CPZ, CRAMP1, CREB1, CRY1, CRY2, CRYBA2, CRYBA4, CRYBB3, CSNK1A1, CSNK1D, CSNK1E, CSNK2A2, CTC1, CTDSPL2, CTNNBL1, CTSH, CUL1, CUL3, CUL4A, CUL5, CWC27, CXXC1, CYB5R4, CYFIP1, CYP3A43, CYREN, CYRIB, DAPK3, DAXX, DAZAP1, DBF4, DCLRE1A, DCLRE1B, DCLRE1C, DCP2, DCPS, DDB1, DDB2, DDI2, DDRGK1, DDX11, DDX42, DDX5, DENR, DGAT2L6, DHX35, DHX36, DHX9, DIS3, DKC1, DLGAP5, DMAP1, DMC1, DNA2, DNAJA2, DNAJC8, DNM2, DNMT1, DNTT, DNTTIP1, DOHH, DOLPP1, DOT1L, DPH1, DPY19L2, DPY30, DRAP1, DSCC1, DTD1, DTYMK, DUT, DYNC1LI2, DYRK1A, E2F3, E2F7, EAPP, ECHS1, EDC3, EID3, EIF3K, EIF4E2, EIPR1, ELAVL1, ELL, ELMO2, ELOA, ELOB, ELOC, ELOF1, EME1, EME2, EMSY, ENC1, ENO1, ENY2, EP300, EPB41L2, EPC1, ERCC1, ERCC2, ERCC3, ERCC4, ERCC5, ERCC6, ERCC6L2, ERCC8, EREG, ESCO1, ESCO2, ESD, ESR1, ETS1, EXO1, EXT1, EXT2, EXTL3, EYA1, EYA3, F2R, F8, FAAP100, FAAP20, FAAP24, FAM135B, FAM180A, FAN1, FANCA, FANCB, FANCC, FANCD2, FANCE, FANCF, FANCG, FANCI, FANCL, FANCM, FBH1, FBXL2, FBXO11, FBXO32, FBXO42, FBXO44, FBXW10B, FBXW11, FBXW7, FCHO2, FEN1, FIGNL1, FIRRM, FITM2, FKBP8, FKBPL, FLCN, FLT4, FMC1-LUC7L2, FNDC3B, FOXM1, FOXN3, FOXP1, FRYL, FUT1, FXR1, FZR1, GABPB1, GADD45A, GADD45G, GALM, GAR1, GATA6, GATAD1, GATAD2A, GCA, GDPD2, GEN1, GET1, GET3, GET4, GID8, GIGYF2, GLMN, GLMP, GLRX3, GMFB, GNA12, GNA13, GNAS, GORASP1, GOT1, GPI, GPRC5D, GPS1, GRB2, GTF2F1, GTF2H1, GTF2H2, GTF2H3, GTF2H4, GTF2H5, GTPBP10, GZF1, H1-2, H1-5, H2AX, H2AZ1, HAPSTR1, HASPIN, HAUS3, HAUS5, HDAC7, HDGFL2, HELQ, HEMK2, HERC4, HES1, HFM1, HIKESHI, HINFP, HIRA, HLTF, HMBS, HMCES, HMCN1, HMGB1, HMGB2, HMGCR, HMGCS1, HNRNPA1, HNRNPLL, HNRNPU, HOXB7, HRAS, HROB, HSD17B12, HSP90AB1, HSPA4, HSPA8, HTATSF1, HTR3D, HUS1, HUS1B, HUWE1, ICE2, IER2, IFI30, IGHMBP2, IKBKB, INO80, INO80B, INO80C, INO80D, INO80E, INTS10, INTS14, INTS15, INTS5, IP6K3, IREB2, IRF2, IRF2BPL, IRX6, ISG20L2, ITGB1, ITGB1BP1, JAK3, JMJD6, KANSL2, KANSL3, KAT2A, KAT5, KCNK3, KCTD10, KCTD11, KCTD8, KDM1A, KDM5A, KDM8, KEAP1, KHDC4, KIF18A, KIF4A, KIR3DL1, KIRREL1, KLHL4, KPNA2, KRIT1, KRT74, KRTAP10-3, LAMTOR2, LAMTOR3, LATS2, LCMT1, LCT, LDLR, LEO1, LGI3, LIG1, LIG3, LIG4, LIN37, LIPT1, LMNA, LMNB1, LONRF2, LRRC28, LRRC71, LRRK2, LRWD1, MAD2L2, MAEA, MAGEA1, MAP2K7, MAP4K4, MAP7D1, MAPK1, MAPK14, MARK2, MATR3, MAU2, MBD4, MBTPS1, MBTPS2, MCM6, MCM8, MCM9, MCPH1, MCRS1, MCTS1, MDC1, MDM2, MDM4, MECR, MED1, MED12, MED16, MED19, MEMO1, MEN1, METAP2, MFSD2B, MGMT, MIB1, MIDEAS, MLH1, MLH3, MMGT1, MMS19, MMS22L, MNAT1, MND1, MNS1, MOCS3, MPG, MPHOSPH8, MPLKIP, MRE11, MRTO4, MSH2, MSH3, MSH4, MSH5, MSH6, MSL1, MTA2, MTMR12, MTOR, MUS81, MUTYH, MVD, MVP, MYBBP1A, MYBL1, MYH2, MYL5, NAA25, NAA30, NAA35, NAA50, NABP1, NABP2, NACC2, NAE1, NAP1L4, NAPG, NASP, NBN, NCAPD2, NCAPD3, NCAPG, NCAPG2, NCAPH, NCAPH2, NCOA4, NDST1, NEIL1, NEIL2, NEIL3, NEK2, NF2, NFATC2IP, NFKBIA, NFRKB, NGLY1, NHEJ1, NHP2, NKX2-2, NMUR2, NONO, NOP10, NPC1, NPEPPS, NPHP1, NPLOC4, NPM1, NSD1, NSMCE1, NSMCE2, NSMCE3, NSMCE4A, NSMF, NSUN5, NTHL1, NUB1, NUDT1, NUDT6, NUP188, NXT1, OGG1, OLA1, OR2T4, ORC2, ORC6, OTUB1, OTUD5, OXSM, PABIR1, PAGR1, PALB2, PAN2, PARG, PARP1, PARP2, PARP3, PARP4, PARPBP, PATL1, PAWR, PAXIP1, PBRM1, PCBP1, PCGF1, PCNA, PDCD10, PDS5A, PDS5B, PER1, PER2, PER3, PFN1, PGD, PHF10, PHF12, PHIP, PIAS1, PIAS2, PIAS3, PIAS4, PIF1, PIGF, PIGW, PIH1D1, PINX1, PIP5K1A, PITPNM1, PKMYT1, PLRG1, PMP2, PMS1, PMS2, PMVK, PNKP, POLA1, POLA2, POLB, POLD1, POLD2, POLD3, POLD4, POLE, POLE2, POLE3, POLE4, POLG, POLG2, POLH, POLI, POLK, POLL, POLM, POLN, POLQ, POLR2A, POLR2B, POLR2C, POLR2D, POLR2E, POLR2F, POLR2G, POLR2H, POLR2I, POLR2J, POLR2K, POLR2L, POT1, PPIE, PPIL1, PPIL2, PPM1F, PPM1G, PPP1CA, PPP1CC, PPP1R3A, PPP1R3B, PPP1R8, PPP2CA, PPP2R2A, PPP4C, PPP4R1, PPP4R2, PPP4R3B, PPP4R4, PPP6C, PPP6R1, PPP6R2, PPP6R3, PRDX1, PRH2, PRIM1, PRKCG, PRKDC, PRMT6, PRPF19, PRPF39, PRTN3, PSMB6, PSMC3IP, PSME3, PSTK, PTBP1, PTEN, PTGR1, PTPA, PTPN12, PTPN14, PUF60, PUM1, RAB18, RAD1, RAD17, RAD18, RAD21, RAD23A, RAD23B, RAD50, RAD51, RAD51AP1, RAD51B, RAD51C, RAD51D, RAD52, RAD54B, RAD54L, RAD54L2, RAD9A, RAD9B, RALGAPB, RAMP1, RANBP3, RASSF7, RAVER1, RB1, RB1CC1, RBBP8, RBM10, RBM38, RCL1, RD3L, RDM1, RECQL, RECQL4, RECQL5, REV1, REV3L, REXO2, RFC1, RFC2, RFC3, RFC4, RFC5, RFWD3, RHOA, RIC1, RIC8A, RIF1, RLIM, RMI1, RMI2, RNASEH2A, RNASEH2B, RNASEH2C, RNF111, RNF113A, RNF138, RNF146, RNF168, RNF214, RNF25, RNF4, RNF8, ROCK2, RPA1, RPA2, RPA3, RPA4, RPAIN, RPL28, RPL36, RPRD1B, RPRD2, RPS23, RPS27L, RRAGC, RRM1, RRM2, RRM2B, RRP12, RTEL1, RTN4RL1, RUVBL1, RUVBL2, RWDD4, S1PR1, SACS, SAMD1, SAMD4B, SART1, SCAI, SCAP, SCN11A, SCNM1, SDC4, SDCBP, SECISBP2, SECISBP2L, SELENOI, SENP1, SEPHS1, SERF2, SERINC4, SETD2, SETMAR, SETX, SFR1, SFRP5, SGF29, SGO1, SGO2, SHLD1, SHLD2, SHLD3, SHPRH, SIRT1, SIRT6, SIVA1, SKA1, SKA2, SLBP, SLC10A7, SLC12A9, SLC18B1, SLC25A28, SLC25A37, SLC29A3, SLC35B2, SLC39A10, SLC39A9, SLC6A5, SLC7A6OS, SLFN11, SLX1A, SLX1B, SLX4, SMAD4, SMARCA2, SMARCA4, SMARCA5, SMARCAD1, SMARCAL1, SMARCB1, SMARCC1, SMARCC2, SMARCD1, SMARCE1, SMC1A, SMC1B, SMC2, SMC3, SMC4, SMC5, SMC6, SMG6, SMG7, SMG9, SMNDC1, SMUG1, SNAI2, SNAP29, SNRNP40, SNRPA, SNRPB2, SOD1, SOD2, SP3, SPAG9, SPATA31F1, SPNS2, SPO11, SPOP, SPTLC1, SPTLC2, SRCAP, SRR, SRSF11, SRSF6, SSB, STAG1, STAG2, STARD7, STEEP1, STIP1, STK11IP, STN1, STOML2, SULT1E1, SUMO1, SUMO2, SUMO3, SUMO4, SUPT20H, SUZ12, SWI5, SYCE1, SYNE1, TADA1, TADA2B, TADA3, TAF11, TAF13, TAF3, TAF8, TAOK1, TAOK2, TASOR2, TAX1BP1, TBC1D20, TCEA1, TDG, TDP1, TDP2, TEAD3, TELO2, TEN1, TENT4A, TEP1, TERF1, TERF2, TERF2IP, TERT, TFDP1, TFPT, TGFBR2, TGIF2, THAP7, THOC1, THOC6, THRAP3, THUMPD2, TIAL1, TIGD3, TIMELESS, TINF2, TIPIN, TIPRL, TLK2, TM2D2, TMED10, TMED2, TMEM165, TMEM208, TMEM221, TMOD3, TMPRSS13, TMPRSS9, TMX1, TMX2, TNKS, TNP1, TONSL, TOP1, TOP2A, TOP2B, TOP3A, TOP3B, TOPBP1, TP53, TP53BP1, TP73, TPI1, TRA2B, TRAF2, TRAF3, TRAIP, TREX1, TREX2, TRIM28, TRIM33, TRIM35, TRIM37, TRIP12, TRIP13, TRNAU1AP, TSC1, TSC2, TTI1, TTI2, TXNDC17, TYMS, UBA1, UBA2, UBA3, UBA5, UBB, UBC, UBD, UBE2A, UBE2B, UBE2C, UBE2F, UBE2G1, UBE2H, UBE2I, UBE2K, UBE2L3, UBE2M, UBE2N, UBE2NL, UBE2R2, UBE2S, UBE2T, UBE2V1, UBE2V2, UBE3A, UBOX5, UBR4, UBR5, UFC1, UFL1, UFM1, UFSP2, UIMC1, ULK2, UNG, UPF1, USP1, USP14, USP19, USP37, USP7, USP9X, UTP4, UVRAG, UVSSA, VARS2, VCP, VCPIP1, VPS16, VPS33A, VPS37A, VPS39, VPS41, VTA1, WARS2, WDHD1, WDR20, WDR26, WDR48, WDR55, WDR7, WDR83, WEE1, WHR1, WIPI2, WNK1, WRAP53, WRN, XAB2, XPA, XPC, XPO5, XPR1, XRCC1, XRCC2, XRCC4, XRCC5, XRCC6, XRN1, YBX1, YIPF5, YJU2B, YPEL5, YRDC, YWHAE, ZBTB17, ZC2HC1C, ZC3H7A, ZCCHC14, ZDHHC9, ZFAT, ZFX, ZFYVE19, ZNF385D, ZNF428, ZNF451, ZNF823, ZNF827, ZNHIT1, ZNHIT3, ZPBP2, ZRANB3, ZSWIM7, ZWINT
